Paper: PMC7568283
Source: Rummagene, which extracts columns of genes from supplementary tables. Genes are given as human symbols even where the study used another organism, and not in the table's order.

Column: pnas.2008762117.sd04.xlsx-Result-
Genes (1522): A2M, A2ML1, ABCA5, ABCA8, ABCB1, ABCC8, ABCC9, ABHD3, ABHD8, ABI1, ABTB2, ACER2, ACSL4, ACSS1, ACTB, ACTG1, ACVR1, ACVRL1, ACYP2, ADAM12, ADAM15, ADAM33, ADAMTS19, ADAMTS2, ADAMTSL2, ADAMTSL3, ADARB2, ADD2, ADGRB2, ADGRL3, ADGRL4, ADGRV1, ADHFE1, ADIPOR2, AGAP3, AGBL4, AGRN, AGT, AHCYL1, AHDC1, AHNAK, AIF1, AIG1, AK5, AKAP13, AKT3, ALCAM, ALDH1A1, ALPL, AMER2, AMPD2, AMZ2, ANGPT2, ANGPTL4, ANK2, ANK3, ANKDD1A, ANKRD12, ANKRD30BL, ANLN, ANO2, ANO3, ANO4, ANTKMT, ANXA3, AP3B2, APBB1, APBB1IP, APC2, APLP1, APLP2, APOD, APOE, APOLD1, APOO, AQP4, ARAP1, ARAP2, ARFGAP1, ARHGAP12, ARHGAP15, ARHGAP17, ARHGAP24, ARHGAP26, ARHGAP31, ARHGAP45, ARHGAP5, ARL17B, ARL6IP4, ARL6IP5, ARMC9, ARMH1, ARPP19, ARRDC2, ASCC3, ASPH, ASPNAT, ASTN2, ATG10, ATG16L2, ATG4B, ATL2, ATOH8, ATP10A, ATP10B, ATP1B1, ATP1B2, ATP2B2, ATP2B4, ATP2C1, ATP5F1B, ATP5F1D, ATP5F1E, ATP5IF1, ATP5MG, ATP5MJ, ATP5PF, ATP6V0A1, ATP6V0D1, ATP6V0E2, ATP6V1E1, ATP8A1, ATP8B2, ATP8B4, ATXN1, AUTS2, AZIN2, B3GAT1, B4GALNT4, B4GAT1, BAALC, BABAM2, BACE2, BACH1, BAIAP2, BAIAP2L2, BAIAP3, BAZ2B, BBLN, BBS9, BCAS1, BCAT1, BCL2, BCL2L1, BCL6, BCL6B, BCOR, BEX1, BEX2, BEX3, BEX4, BGN, BHLHE40, BICC1, BMAL1, BMPR1B, BMPR2, BNC2, BRD2, BRINP2, BRINP3, BRSK2, BSG, BST2, BTBD8, C11orf65, C12orf57, C1QA, C1QB, C1QC, C1orf122, C2orf72, CA10, CA8, CABLES1, CACHD1, CACNA2D3, CACNG8, CADM1, CADPS, CALCB, CALD1, CALM1, CALM3, CALN1, CALR, CALY, CAMK2A, CAMKK1, CAMKV, CANX, CAP1, CAP2, CAPN2, CARD11, CARHSP1, CARMIL1, CARNS1, CASKIN1, CASKIN2, CAVIN1, CBR1, CBX6, CC2D2B, CCDC102B, CCDC149, CCDC200, CCDC69, CCDC85A, CCDC85B, CCNY, CCP110, CCS, CCSER1, CCT5, CD14, CD320, CD34, CD38, CD47, CD63, CD81, CD9, CDC42BPA, CDC42EP2, CDC42EP4, CDH11, CDH12, CDH13, CDH2, CDH23, CDH9, CDHR3, CDK14, CDKL1, CDKN1A, CEBPA, CEBPD, CELF1, CEND1, CENPP, CEP85L, CERCAM, CFAP47, CFL2, CFTR, CGNL1, CHADL, CHCHD2, CHD2, CHD5, CHDH, CHGA, CHI3L1, CHKA, CHMP1A, CHN1, CHORDC1, CHSY1, CIITA, CIRBP, CKB, CLCN7, CLDN5, CLDND1, CLIC1, CLIP2, CLIP4, CLMN, CLTB, CLU, CLYBL, CMSS1, CMTM5, CNDP1, CNKSR3, CNP, CNTNAP2, CNTNAP4, CNTNAP5, COBLL1, COL21A1, COL27A1, COL5A3, COL6A1, COL9A3, COLEC12, COPA, COX4I1, COX5B, COX6B1, COX6C, COX7C, COXFA4, COXFA4L2, CPEB3, CPED1, CPM, CPQ, CRB1, CRB2, CRIM1, CRIP2, CRTC1, CRYAB, CRYL1, CSGALNACT1, CSRNP1, CSRP1, CST3, CTIF, CTNNA2, CUTA, CX3CR1, CYBC1, CYFIP1, CYP46A1, CYP7B1, CYSTM1, CYYR1, DAAM2, DAB1, DAB2IP, DACH1, DAD1, DARS1, DBN1, DCC, DCHS2, DDIT4, DDN, DDR2, DDX17, DDX3X, DDX5, DEAF1, DENND1B, DEPTOR, DGKB, DGKG, DGKZ, DHFR, DHRSX, DIAPH2, DIO2, DIP2A, DIP2C, DIPK1C, DIPK2B, DKK3, DLG4, DLGAP1, DLL4, DMD, DMTN, DMXL2, DNAH7, DNAJA1, DNAJB1, DNAJB2, DNAJB6, DNER, DNHD1, DNM1, DOCK10, DOCK5, DOCK6, DOCK8, DOCK9, DPF1, DPH6, DPP10, DPP6, DPP7, DPY19L2, DPY19L3, DPYD, DPYSL2, DPYSL5, DRC11, DSCAM, DSTN, DTNA, DUSP1, DUSP8, DYNC2H1, DYNLL1, EDF1, EEF1A1, EEF1A2, EEF1B2, EFCAB14, EFEMP1, EFNA1, EFR3B, EGFL7, EIF1, EIF3E, EIF4A2, ELK1, ELOB, ELOVL1, ELOVL5, ELOVL7, EMCN, EMID1, EMP3, ENDOD1, ENG, ENO2, ENO4, ENOSF1, ENOX1, ENPP2, ENTPD1, ENTPD2, ENTPD6, EPAS1, EPHA3, EPHA4, EPHB1, EPHB4, EPHB6, EPHX1, EPM2A, EPN1, EPS15, ERBIN, ERC2, ERCC6, ERG, ERMN, ESAM, ESR1, ETNPPL, ETS2, EVA1B, EXT1, EYA1, EYA2, EYS, F13A1, F3, FADS1, FADS2, FADS3, FAIM2, FAM107A, FAM107B, FAM110D, FAM131B, FAM135A, FAM13A, FAM13B, FAM13C, FAM149A, FAM162A, FAM167B, FAM171B, FAM221A, FAM227B, FANCC, FARP1, FARS2, FAT3, FAU, FBXL7, FBXO2, FBXO44, FBXW5, FCGR1A, FCGR2A, FCGR3A, FERMT2, FEZ1, FGD4, FGD5, FGFR3, FGFRL1, FGGY, FHIT, FIGN, FIS1, FKBP4, FKBP5, FLI1, FLRT2, FLT1, FLT4, FMN1, FOLR2, FOS, FOSL2, FOXC1, FOXF1, FOXN3, FOXP1, FRAS1, FREM2, FRY, FSTL4, FTCDNL1, FTH1, FTL, FUT9, GABARAPL2, GABRA2, GABRB1, GAD2, GALNT13, GALNT15, GALNT16, GALNT18, GALNT6, GAP43, GAPDH, GARNL3, GAS7, GATA2, GBE1, GDI1, GFRA1, GINM1, GIT1, GJA4, GJB1, GJB6, GLDN, GLI3, GLIS3, GLTP, GLUD1, GLUL, GMDS, GNA11, GNA14, GNAS, GNAZ, GOLGA4, GOLGA8B, GOLGB1, GPAM, GPC5, GPC6, GPCPD1, GPD2, GPHN, GPM6A, GPM6B, GPR158, GPR183, GPR37L1, GPS2, GRAMD2B, GRB2, GREM1, GRIA2, GRID2, GRIK5, GRIN1, GRK2, GRK3, GRM3, GRM7, GRM8, GSN, GSTO1, GSTP1, GUK1, GULP1, H1-10, H2BC18, H3-3B, HAMP, HAP1, HAPLN4, HARS1, HCN2, HCST, HDAC7, HDAC9, HECW2, HEG1, HEPN1, HERC2, HES1, HES4, HES5, HFM1, HIBADH, HIF1A, HIF3A, HIGD1B, HILPDA, HINT1, HIP1R, HK2, HLA-DQB1, HLA-DRB5, HLA-E, HMCN1, HMGB1, HMGCR, HMGCS1, HMGN1, HMGN2, HPCAL4, HPGDS, HRH3, HS3ST5, HS6ST3, HSD17B12, HSP90AA1, HSP90AB1, HSP90B1, HSPA1A, HSPA1B, HSPA2, HSPA4, HSPA4L, HSPA5, HSPB1, HSPD1, HSPH1, HTRA1, HYAL2, ICAM2, ICAM5, ID1, ID2, ID3, IDI1, IER2, IER5L, IFI27, IFRD1, IFT88, IGF1R, IGFBP3, IGSF21, IL15, IL17RB, IL1RAP, IL3RA, IMMP2L, IMPDH1, INA, INPP1, INPP5A, INSIG1, INSR, INTS1, INTS10, INTS6, INTU, IP6K1, IQCJ-SCHIP1, IQGAP2, IRAG1, IRS2, ITGA5, ITGA7, ITGA9, ITGAX, ITGB4, ITGB8, ITM2A, ITM2B, ITM2C, ITPKB, ITPR2, ITPR3, IZUMO4, JAK3, JAKMIP3, JCAD, JDP2, JPH3, JUN, JUNB, JUND, KANSL1, KAT2A, KBTBD12, KCNAB1, KCNB2, KCNH8, KCNIP1, KCNIP4, KCNMB4, KCNQ2, KCNQ3, KCTD1, KCTD13, KCTD17, KCTD8, KHDRBS3, KIAA0232, KIAA0825, KIAA0930, KIF19, KIF1C, KIF26B, KIF3C, KIRREL3, KIT, KLF2, KLF4, KLK6, KLKB1, KNOP1, L3MBTL4, LAMP2, LAMTOR4, LANCL2, LAT2, LCN12, LCNL1, LDAH, LDHA, LDLR, LDLRAD3, LDLRAD4, LENG8, LGALS3, LGI1, LGI4, LGR4, LHFPL6, LIFR, LILRB1, LIMCH1, LIMS2, LINGO1, LITAF, LMBRD1, LMO3, LMO4, LPAR1, LPCAT4, LRFN5, LRMDA, LRP1B, LRP2, LRP2BP, LRP3, LRRC37A2, LRRC37A3, LRRC3B, LRRC49, LRRC4B, LRRC4C, LRRK2, LRRTM3, LRRTM4, LSS, LST1, LTBP1, LY6E, LY6H, LYVE1, MAF1, MAFF, MAG, MAGI2, MAL, MAMDC2, MAML2, MAN1C1, MAP1A, MAP2K3, MAP2K4, MAP3K11, MAP4K5, MAPK11, MAPK3, MAPK4, MAPK8IP1, MAPK8IP2, MAPK8IP3, MARCKSL1, MAST3, MAST4, MBD3, MBNL2, MBOAT7, MCL1, MDM2, MECOM, MED12L, MEIS1, METTL21A, MFAP3L, MFF, MFSD2A, MGAT1, MGAT4C, MGST1, MGST3, MIB1, MICAL1, MICALL2, MICOS13, MID1IP1, MIDN, MITF, MKLN1, MKNK1, MKNK2, MMD2, MMP28, MMRN2, MOB3B, MOBP, MOSPD2, MOXD1, MPPED2, MRAS, MRC1, MRPL41, MRPS6, MS4A4A, MSI2, MSMO1, MSN, MSR1, MSX1, MT-ATP6, MT-CO2, MT-CO3, MT-CYB, MT-ND1, MT-ND2, MT-ND3, MT-ND4, MT-ND4L, MT-ND5, MT1E, MT1F, MT1G, MT1M, MT1X, MT2A, MT3, MTSS1, MTUS1, MVD, MXI1, MYH9, MYO1E, MYO5A, MYO6, MYO9B, MZT2B, NAALADL2, NACA, NAIP, NALCN, NALF1, NAP1L2, NAP1L3, NAV2, NAV3, NBEAL1, NBL1, NCALD, NCDN, NCKAP5, NCOA7, NDE1, NDRG1, NDRG2, NDUFA1, NDUFAF6, NDUFB2, NDUFB7, NDUFS2, NDUFS5, NEBL, NECAB1, NECTIN2, NEDD4, NEDD4L, NEK10, NELL1, NENF, NES, NFIA, NFIB, NFKBIZ, NHERF2, NHSL1, NIBAN1, NIPAL2, NIPBL, NISCH, NKAIN1, NKAIN3, NKAIN4, NLGN4Y, NLK, NMD3, NOS3, NOTCH1, NOTCH4, NPAS2, NPAS3, NPIPA1, NPIPB5, NQO1, NR3C2, NR4A1, NRBP2, NRGN, NRP1, NRXN1, NRXN2, NRXN3, NSF, NSMF, NTM, NTNG1, NTNG2, NTRK2, NTSR2, NUAK1, NUPR1, OLFM3, OLIG1, OOEP, OPALIN, OPHN1, ORAI1, OSBPL1A, OSBPL3, OSBPL6, OTOGL, OXR1, P2RX7, PAAF1, PACRG, PADI2, PAK4, PALLD, PALM, PALM2AKAP2, PALMD, PAMR1, PAPLN, PAQR5, PAQR6, PARD3, PARD3B, PARP14, PBX3, PCDH10, PCDH11X, PCDH11Y, PCED1B, PCMTD2, PCNX2, PCSK1N, PDE10A, PDE1A, PDE4D, PDE4DIP, PDE7B, PDK4, PDS5B, PDZD4, PEA15, PEBP1, PECAM1, PER1, PEX5L, PFDN5, PFKFB2, PFKFB3, PFKL, PFKP, PGRMC1, PHACTR1, PHYHIP, PHYHIPL, PICALM, PICK1, PIDD1, PIEZO2, PIK3AP1, PIK3R3, PILRA, PILRB, PIP4K2A, PIP5K1C, PITPNC1, PJA2, PKM, PKN1, PKN3, PKP4, PLA1A, PLAAT3, PLCB1, PLCG2, PLCH1, PLCL1, PLD5, PLEC, PLEKHA5, PLEKHA7, PLEKHB1, PLEKHG3, PLEKHH2, PLIN4, PLOD2, PLP1, PLPPR2, PLXDC2, PLXNB1, PMP22, PNISR, PNKD, PNMA2, PNMA6F, PNPLA6, POC1B, PODXL, POLR2A, POLR2F, PON2, PPARG, PPDPF, PPFIA2, PPFIA3, PPIA, PPIB, PPP1R14A, PPP1R3C, PPP1R9B, PPP2R2B, PPP3CA, PPP6R1, PRDX1, PREPL, PREX2, PRKACB, PRKAR1B, PRKCA, PRKCB, PRKCZ, PRKN, PRNP, PRP4K, PRR36, PRR5L, PRRX1, PRTFDC1, PRX, PSD, PSMD11, PTEN, PTGES3, PTMA, PTMS, PTN, PTOV1, PTP4A3, PTPA, PTPN13, PTPN14, PTPN18, PTPN2, PTPRB, PTPRD, PTPRG, PTPRJ, PTPRM, PXK, PYGB, QKI, QTMAN, RAB11A, RAB11FIP2, RAB34, RAB6B, RABL6, RAC1, RALGAPA2, RALGDS, RAMP2, RANBP17, RANBP3L, RANGAP1, RAPGEF2, RAPGEF3, RASD2, RASGEF1B, RASGRP3, RASIP1, RASSF4, RBM17, RBM48, RBMS2, RBPJ, RCAN2, REEP2, RELL1, RELN, RERG, RESF1, RETREG1, RETREG2, RFTN2, RFX2, RGCC, RGS12, RGS20, RGS3, RGS4, RHBDD2, RHOB, RHOC, RHOT1, RHPN1, RIMKLB, RIMS1, RIMS3, RIMS4, RIN2, RNASE1, RNF145, RNF149, RNF150, RNF187, RNF208, RNF43, RNH1, RNMT, ROBO1, ROBO2, ROR1, RORA, RORB, RPH3A, RPL10, RPL11, RPL13, RPL14, RPL15, RPL18, RPL19, RPL21, RPL23, RPL23A, RPL24, RPL27A, RPL28, RPL29, RPL3, RPL30, RPL32, RPL34, RPL35, RPL35A, RPL37, RPL37A, RPL38, RPL41, RPL6, RPL7A, RPL8, RPLP1, RPLP2, RPS11, RPS12, RPS13, RPS14, RPS15, RPS15A, RPS18, RPS19, RPS19BP1, RPS23, RPS24, RPS25, RPS27, RPS27A, RPS28, RPS3, RPS4X, RPS5, RPS6, RPS6KA2, RPS7, RPS8, RPS9, RSRP1, RTN2, RTN4, RUNDC3A, RUNX1, RYR2, RYR3, S100A16, S100A6, S100B, S1PR1, SACS, SAMD4A, SASH1, SAT1, SCAF1, SCAMP5, SCD, SCD5, SCFD2, SCG3, SCRG1, SDC4, SDCBP, SDK1, SEC14L1, SELENOW, SEMA3B, SEMA3F, SEMA4D, SEMA6B, SEMA6D, SERF2, SERINC1, SERINC5, SERPINE2, SERPINH1, SERPINI1, SERTAD1, SESN3, SESTD1, SETBP1, SFPQ, SGCD, SGCZ, SGIP1, SGPP2, SH3BP2, SH3RF1, SHANK3, SHISA6, SHISA9, SHOC1, SHTN1, SIK3, SIPA1L2, SIRAL2, SKAP2, SKIL, SKP1, SLA, SLC14A1, SLC16A1, SLC1A1, SLC1A2, SLC1A3, SLC1A7, SLC22A10, SLC22A15, SLC24A2, SLC25A13, SLC25A29, SLC25A37, SLC26A3, SLC2A1, SLC2A3, SLC30A1, SLC31A2, SLC38A1, SLC38A2, SLC38A5, SLC39A10, SLC39A11, SLC39A12, SLC39A8, SLC3A2, SLC43A2, SLC44A1, SLC44A5, SLC48A1, SLC4A4, SLC4A8, SLC52A3, SLC5A11, SLC6A1, SLC6A15, SLC7A1, SLC7A11, SLC7A2, SLC7A5, SLC9A9, SLCO1C1, SLCO2B1, SLCO4A1, SLIT2, SLX4IP, SMAD1, SMCO4, SMIM35, SMTN, SNAP25, SNCA, SNCB, SNCG, SND1, SNPH, SOCS6, SOD1, SORBS1, SORCS2, SORL1, SOS1, SOX2, SPARCL1, SPATA22, SPATA6, SPCS2, SPOCK3, SPP1, SPRED1, SPRN, SRCIN1, SRGAP2, SRGAP2B, SRGAP2C, SRGN, SRP14, SRPRB, SRRM2, SSBP3, SSTR2, ST6GAL1, ST6GALNAC3, ST8SIA1, ST8SIA6, STARD4, STAT3, STAT4, STIP1, STMN1, STMN4, STON2, STPG2, STXBP1, STXBP6, SUN2, SUPT5H, SYN1, SYNDIG1, SYNE2, SYNJ2, SYNM, SYNPO, SYT1, SYT11, SYT14, SYT4, SYT6, SYTL2, TAC1, TAF1C, TAFA5, TALDO1, TAMALIN, TANC1, TARBP1, TASP1, TBC1D14, TBC1D19, TBL1XR1, TCAP, TCF15, TCF4, TDRD3, TEF, TENM2, TES, TFDP2, TFRC, TGM2, TGOLN2, THSD7A, THY1, TIE1, TIMM23B, TLN2, TM4SF1, TM4SF18, TM7SF2, TMA7, TMEM123, TMEM125, TMEM132C, TMEM144, TMEM163, TMEM164, TMEM232, TMEM235, TMEM258, TMEM59, TMEM63B, TMEM87B, TMPRSS5, TMSB10, TMSB4X, TNFRSF10D, TNFRSF1A, TNIK, TNPO2, TNRC6B, TNS3, TNXB, TOGARAM2, TOMM7, TOX, TPCN1, TPD52L1, TPI1, TPPP, TPRG1, TPST2, TPT1, TRA2A, TRABD, TRIM9, TRIOBP, TRMT112, TRMT9B, TRPM3, TSC22D3, TSC22D4, TSHZ1, TSPAN7, TSPOAP1, TSPYL1, TTC14, TTC9B, TTYH1, TUBA1A, TUBA1B, TUBB2A, TUBB2B, TUBB4A, TUBB4B, TXNIP, TXNRD1, UBA52, UBB, UBC, UBE2M, UBE2Z, UBQLN4, UGP2, ULK2, UNC13C, UNC80, UPP2, UQCR10, UQCRB, USP3, USP32, USP34, USP9Y, UTRN, UTY, VAMP5, VASH1, VAT1, VAV3, VCAN, VEGFA, VEZT, VRK2, VSIG4, VSNL1, VWF, WBP2, WIF1, WLS, WNT5A, WSB1, WWTR1, XKR6, XYLT1, YARS1, YES1, YPEL3, YWHAE, YWHAG, YWHAQ, ZBBX, ZBTB20, ZBTB7A, ZC2HC1A, ZDHHC18, ZDHHC21, ZER1, ZFP36, ZFP36L1, ZFP36L2, ZFPM2, ZFYVE16, ZMAT1, ZMYND8, ZNF280D, ZNF358, ZNF365, ZNF366, ZNF518A, ZNF618, ZNF621, ZNF652, ZNF804A, ZNRF3, ZRANB3, ZSWIM6

Column: pnas.2008762117.sd05.xlsx-Endo-Gene
Genes (1368): A2M, ABCA1, ABCA10, ABCA5, ABCA6, ABCA8, ABCA9, ABCB1, ABCC9, ABCG2, ABL1, ABLIM1, ACSL5, ACSS3, ACTA2, ACTG1, ACVR1, ACVRL1, ADAM15, ADAM33, ADAMTS10, ADAMTS6, ADAMTS9, ADARB2, ADCY5, ADD1, ADGRB3, ADGRD1, ADGRF5, ADGRG1, ADGRL2, ADGRL4, ADIPOR2, ADISSP, ADK, AFDN, AFF3, AGAP1, AGBL4, AGFG1, AGPAT4, AGRN, AHNAK, AHSA1, AIF1L, AK5, AKAP13, AKAP6, ALPL, AMBRA1, AMFR, ANAPC1, ANGPT2, ANK2, ANK3, ANKRD30BL, ANKRD37, ANKRD44, ANKS1A, ANKS1B, ANO2, ANO3, ANPEP, ANXA1, ANXA3, AP3S1, APBB2, APOD, APOE, APOL3, APOLD1, APOO, APP, ARAP3, ARFGEF3, ARHGAP10, ARHGAP17, ARHGAP24, ARHGAP26, ARHGAP31, ARHGAP42, ARHGAP6, ARHGEF12, ARHGEF17, ARHGEF28, ARHGEF3, ARHGEF6, ARHGEF7, ARL15, ARL4A, ARLN, ARMC9, ARPC1B, ARPP21, ASAH1, ASAP2, ASIC2, ASTN1, ASTN2, ATF6, ATF7IP, ATOH8, ATOX1, ATP10A, ATP1A1, ATP1A2, ATP1B1, ATP1B2, ATP1B3, ATP5MC3, ATP6V1B2, ATP7B, ATP8A1, ATP8A2, ATRNL1, AXL, B2M, B4GALT1, BACE2, BACH1, BAIAP2L1, BCAP31, BCL2, BCL3, BCL6, BCL6B, BGN, BHLHE40, BLTP1, BMP2K, BMPR1A, BMPR1B, BMPR2, BNIP3L, BRINP3, BSG, BST2, BTAF1, BTBD9, BTNL9, C11orf96, C12orf57, C1QTNF1, C1R, C1orf56, C2CD2, CA10, CA2, CACHD1, CACNA1A, CACNA1B, CACNA1C, CACNB2, CACYBP, CADM1, CADM2, CADPS, CADPS2, CALD1, CALY, CAMK2D, CAPNS1, CAPZB, CARHSP1, CASKIN2, CASP10, CAST, CAVIN1, CAVIN2, CBLB, CBLN2, CCDC102B, CCDC50, CCDC68, CCDC69, CCDC85A, CCDC85B, CCDC91, CCN1, CCN2, CCNI, CCNY, CCSER1, CD320, CD34, CD74, CD9, CDA, CDC37, CDH10, CDH12, CDH13, CDH18, CDH2, CDH5, CDH6, CDH8, CDK14, CDKN1C, CDYL2, CEBPB, CEBPD, CECR2, CELF2, CEMIP2, CENPB, CENPP, CERK, CERS6, CFH, CGNL1, CHCHD10, CHD1, CHD9, CHIC2, CHL1, CHLSN, CHN1, CHRM3, CHST11, CHST12, CHSY1, CIRBP, CKB, CLDN5, CLEC14A, CLEC1A, CLEC2B, CLIC1, CLIC2, CLIC5, CLMN, CLSTN2, CMTM8, CNKSR2, CNKSR3, CNN3, CNOT6L, CNOT8, CNTLN, CNTN3, CNTN4, CNTN5, CNTNAP2, CNTNAP3B, CNTNAP5, COBL, COL19A1, COL1A2, COL24A1, COL27A1, COL4A1, COL4A2, COL4A3, COL4A4, COL5A3, COL6A1, COL6A2, COLEC12, COMMD1, COX7A1, COXFA4L2, CP, CPD, CPE, CPED1, CPM, CPNE4, CPNE8, CPPED1, CPQ, CRACDL, CREB3L2, CREBZF, CRIM1, CRIP2, CRISPLD2, CRYBG3, CSDE1, CSF1R, CSMD1, CSMD2, CSMD3, CSPG4, CTDSPL, CTNNA2, CTNNA3, CTNNB1, CTNND2, CTTNBP2NL, CUL1, CYBA, CYLD, CYP7B1, CYRIA, CYSLTR2, CYTH1, CYTH3, CYYR1, DAAM2, DAB1, DACH1, DAPK1, DBN1, DCBLD1, DCC, DCHS1, DCLK1, DCN, DEDD2, DEGS2, DENND2A, DENND2B, DEPP1, DGKB, DGKI, DIAPH2, DIPK2B, DISC1, DLC1, DLG2, DLGAP1, DLGAP2, DLL4, DMXL1, DNAAF9, DNAH11, DNAJA1, DNAJB1, DNM3, DNMBP, DOCK11, DOCK3, DOCK5, DOCK9, DPP10, DPP6, DPY19L1, DPYSL2, DSCAM, DSP, DST, DSTN, DTX3, DUSP1, DUSP23, DUSP6, EBF1, ECE1, EDIL3, EDN1, EDNRA, EEF1A1, EEF1A2, EEF1D, EFCAB14, EFHD2, EFNA1, EFNB2, EFR3B, EGFL7, EIF1, EIF4G2, ELL2, ELOB, ELOVL7, EMCN, EMP2, ENAH, ENC1, ENG, ENPEP, EPAS1, EPB41L2, EPB41L3, EPC2, EPHA3, EPHA4, EPHA6, EPHB4, EPS15, EPS8, ERBB4, ERC2, ERCC6L2, ERG, ESAM, ESRRG, ESYT2, ETS2, ETV1, EXOC6, EXT1, EYA1, F11R, FAM107A, FAM110B, FAM110D, FAM13A, FAM13C, FAM162B, FAM167B, FAM76B, FARP1, FARP2, FAT3, FAT4, FBXL5, FERMT2, FES, FEZ2, FGD5, FGD6, FGF12, FGF14, FGR, FHL5, FILIP1L, FKBP4, FKBP5, FLI1, FLNB, FLRT2, FLT1, FLT4, FMNL2, FMNL3, FOSL2, FOXC1, FOXF1, FOXP2, FRMD3, FRMD5, FRMD6, FRMPD4, FRY, FSTL1, FSTL4, FSTL5, FUT9, FXYD5, FZD4, FZD6, G3BP1, GAB2, GABBR1, GABRB1, GABRB3, GABRE, GABRG3, GADD45G, GALNT13, GALNT15, GALNT17, GALNT18, GALNT2, GALNTL6, GATA2, GBE1, GBP4, GCH1, GCLC, GDAP1, GFAP, GFOD1, GFUS, GGT5, GHR, GIMAP4, GIMAP6, GIMAP7, GJA4, GJC1, GLUL, GNAI2, GNG5, GPC5, GPC6, GPER1, GPR146, GPR35, GPR85, GPRC5C, GPX3, GRAMD2B, GRB10, GRIA1, GRIA2, GRIA3, GRIA4, GRIK1, GRIK2, GRIN2A, GRIN2B, GRIP1, GRK3, GRK5, GRM1, GRM3, GRM5, GRM7, GRM8, GSE1, GUCY1A2, GUCY1B1, GUK1, HBA2, HBB, HCN1, HCN2, HECW1, HECW2, HEG1, HERC2, HERPUD1, HES4, HEY2, HEYL, HIF1A, HIP1, HIP1R, HIVEP2, HLA-A, HLA-B, HLA-C, HLA-E, HMCN1, HNMT, HOMER1, HOPX, HS6ST3, HSP90AA1, HSP90AB1, HSPA12B, HSPA1A, HSPA1B, HSPA2, HSPA4, HSPA8, HSPB1, HSPH1, HYAL1, HYAL2, ICA1, ICAM2, ID1, ID3, IER2, IFI27, IFI6, IFITM2, IFITM3, IGF1R, IGF2R, IGFBP3, IGFBP7, IL1R1, IL1RAPL1, IL1RAPL2, IL32, IL3RA, IL4R, IL6ST, IMMP2L, IMPDH1, INPP4B, INPP5D, INSR, INVS, IQCJ-SCHIP1, IRAK3, ISYNA1, ITGA10, ITGA11, ITGA2, ITGA5, ITGA6, ITGA7, ITGB1, ITIH5, ITM2A, ITM2C, ITPR2, ITPR3, ITPRID2, ITSN1, IVNS1ABP, JAG1, JAG2, JAM2, JAM3, JCAD, JUN, JUNB, KAT2B, KAZN, KCNB2, KCNC2, KCND2, KCNE4, KCNH7, KCNIP4, KCNQ2, KCNQ5, KCNT2, KCTD12, KCTD16, KCTD8, KHDRBS2, KHDRBS3, KIAA1217, KIAA1328, KIAA1549, KIAA1549L, KIF1C, KIF5B, KIRREL1, KIRREL3, KITLG, KLF12, KLF2, KLF4, KLF9, KLHL2, KLHL23, KLHL36, KLHL5, KMT2C, KSR1, KSR2, LAMA2, LAMA3, LAMA4, LAMA5, LAMC3, LCAT, LDLR, LENG8, LEPR, LGALS3, LHFPL3, LHFPL6, LIMCH1, LIMS2, LIN7A, LINGO2, LITAF, LMBR1, LMO2, LPL, LPP, LRCH2, LRFN5, LRIG1, LRP1, LRP1B, LRP8, LRRC32, LRRC4C, LRRC7, LRRTM3, LRRTM4, LSAMP, LSR, LSS, LTBP1, LUZP1, LY6E, LZTS1, MACROD2, MAF, MAGED1, MAMDC2, MAML2, MAP1B, MAP2K6, MAP3K11, MAPK11, MCAM, MCC, MCF2L, MCL1, MCTP1, MDGA2, ME3, MECOM, MEF2A, MFAP3, MFGE8, MFHAS1, MFSD2A, MGAT1, MGAT4C, MGST2, MICAL3, MICU3, MID1, MIDN, MIER2, MKLN1, MKNK2, MLEC, MLXIP, MMRN2, MOB3B, MPPED2, MRC2, MRPL1, MRTFB, MSRA, MSX1, MT-ATP6, MT-CO2, MT-CO3, MT-CYB, MT-ND1, MT-ND2, MT-ND3, MT-ND4, MT-ND4L, MT-ND5, MT1A, MT1E, MT1F, MT1G, MT1M, MT1X, MT2A, MT3, MTREX, MTRF1L, MTSS1, MTURN, MTUS2, MX1, MYCT1, MYL12A, MYL12B, MYL6, MYO10, MYO1B, MYO1E, MYOF, MYRIP, MYT1L, N4BP2L2, NALCN, NALF1, NAMPT, NAV3, NBEAL1, NBL1, NCAM1, NCAM2, NCDN, NCK2, NCOA2, NDRG1, NDRG2, NDST1, NECTIN2, NEDD9, NEGR1, NEK1, NEK5, NELL1, NELL2, NES, NET1, NEURL1B, NF1, NFATC4, NFIB, NFKBIA, NHERF2, NHS, NHSL1, NICOL1, NID1, NKAIN2, NLGN1, NLGN4X, NLK, NOD1, NOS3, NOTCH2, NOTCH3, NOTCH4, NOVA1, NOVA2, NPAS2, NPIPB5, NR2F1, NR2F2, NR4A1, NR4A2, NRCAM, NRG1, NRG3, NRGN, NRP1, NRXN1, NRXN3, NT5DC2, NTNG1, NTRK3, NUMA1, OCLN, OLFM3, OOEP, OPCML, ORAI1, OSBPL10, OSBPL9, P2RY14, P4HB, PACSIN2, PAG1, PAK5, PALD1, PALMD, PAQR5, PARD3, PARD3B, PARP8, PARVA, PBX1, PCBP3, PCCA, PCDH15, PCDH7, PCDH9, PCLO, PCSK1N, PCSK2, PCSK5, PDE10A, PDE1A, PDE1C, PDE2A, PDE3A, PDE5A, PDE7B, PDE8A, PDE8B, PDGFA, PDGFB, PDGFC, PDGFRB, PDXK, PDZRN4, PEA15, PEAR1, PEBP1, PECAM1, PERP, PEX5L, PFKFB3, PGM5, PHACTR1, PHF21A, PHLDA1, PHLDB2, PHLDB3, PHLPP1, PICALM, PID1, PIEZO1, PIK3C2A, PIK3CD, PIK3R3, PINK1, PIP5K1B, PIP5K1C, PITPNC1, PKN3, PKP4, PLA1A, PLA2R1, PLAT, PLCB4, PLCE1, PLCL1, PLEC, PLEKHG1, PLEKHG2, PLEKHG3, PLLP, PLOD1, PLP1, PLXDC1, PLXDC2, PLXNA2, PNISR, PNP, PODXL, PON2, PPA1, PPARD, PPARG, PPCDC, PPFIA2, PPFIBP1, PPM1F, PPM1L, PPP1R16B, PPP2R2B, PPP3CA, PPP3CB, PRELID2, PRELP, PRKCH, PRKD2, PRKG1, PRKN, PRR16, PRRX1, PRX, PTEN, PTGDR2, PTH1R, PTMA, PTN, PTP4A3, PTPN13, PTPN14, PTPN9, PTPRB, PTPRD, PTPRK, PTPRM, PTPRN2, PTPRO, PTPRT, PTPRZ1, PTTG1IP, PXN, R3HDM1, RAB13, RAB28, RAC1, RACK1, RALYL, RAMP2, RANBP3L, RAPGEF1, RAPGEF2, RAPGEF3, RAPH1, RASGRF2, RASGRP3, RASIP1, RASL12, RASSF3, RASSF4, RBFOX1, RBFOX3, RBMS1, RBMS2, RBMS3, RBMX, RBPMS, RCAN2, RERG, REV3L, RFC3, RFTN1, RFX3, RGCC, RGL3, RGS3, RGS4, RGS7, RHOB, RHOC, RHOJ, RIMKLB, RIMS1, RIMS2, RIN2, RIPOR1, RIPOR3, RNASE1, RNF144B, RNF152, RNF180, RNF19B, RNF24, RNLS, RNMT, ROBO2, ROBO4, ROR1, RORA, RORB, RPGR, RPL10, RPL10A, RPL11, RPL13, RPL13A, RPL15, RPL21, RPL27, RPL28, RPL29, RPL3, RPL30, RPL32, RPL34, RPL35, RPL35A, RPL36, RPL38, RPL41, RPL6, RPL7, RPL7A, RPL8, RPLP0, RPLP1, RPS11, RPS12, RPS13, RPS14, RPS15, RPS15A, RPS16, RPS18, RPS19, RPS19BP1, RPS2, RPS20, RPS23, RPS27, RPS27A, RPS28, RPS29, RPS3, RPS4X, RPS5, RPS6, RPS6KA3, RPS7, RPS8, RPS9, RUFY3, RUNDC3B, RUNX1, RUNX1T1, RUNX2, RYR2, S100A10, S100A13, S100A16, S1PR1, S1PR3, SAMD12, SAMM50, SASH1, SAT1, SCAF8, SCARB1, SCLT1, SCMH1, SCN1A, SCN2A, SCN3A, SDCBP, SEC14L1, SELENOW, SEMA3B, SEMA3F, SEMA5A, SEMA6A, SEMA6B, SENP6, SERF2, SERPINB6, SERPINH1, SERTAD1, SESN3, SESTD1, SET, SETBP1, SEZ6L, SGCD, SGCE, SGCZ, SGIP1, SGK1, SGPP2, SH2D3C, SH3BGRL, SH3BGRL2, SH3BP4, SH3D19, SH3GL2, SH3RF1, SHANK3, SHC2, SHE, SHISA6, SHISA9, SHROOM1, SHROOM4, SIK2, SIPA1L2, SIRAL2, SKIL, SLC12A2, SLC12A7, SLC16A1, SLC17A7, SLC19A1, SLC19A3, SLC1A1, SLC1A2, SLC1A3, SLC1A7, SLC20A2, SLC22A23, SLC22A3, SLC24A2, SLC25A29, SLC25A36, SLC2A1, SLC2A12, SLC30A1, SLC30A10, SLC31A1, SLC35F1, SLC35F3, SLC38A11, SLC38A2, SLC38A3, SLC38A5, SLC38A6, SLC39A10, SLC39A8, SLC3A2, SLC44A5, SLC47A1, SLC4A10, SLC52A3, SLC5A6, SLC6A1, SLC6A12, SLC6A13, SLC6A17, SLC7A1, SLC7A11, SLC7A5, SLC8A1, SLC9A9, SLCO1A2, SLCO1C1, SLCO2B1, SLCO3A1, SLCO4A1, SMAD6, SMAD9, SMARCA2, SMCO4, SMG1, SMOC2, SMURF1, SNAP25, SNAP91, SNED1, SNRK, SNRPD2, SNTB1, SNTG1, SNU13, SNX25, SOCS3, SORBS1, SORBS2, SORCS3, SORL1, SOS1, SOX18, SOX5, SOX7, SPATA6, SPECC1, SPOCK1, SPOCK2, SPOCK3, SPOP, SPRED1, SPTAN1, SRARP, SRGAP1, SRGN, SRSF2, SRSF5, SRSF9, SSBP2, SSTR2, ST3GAL1, ST6GAL1, ST6GALNAC3, ST6GALNAC5, ST8SIA6, STAG1, STARD13, STARD4, STARD9, STAU2, STEAP1B, STING1, STIP1, STK39, STOM, STOX2, STX3, STXBP4, STXBP5L, STXBP6, SULF2, SUMF1, SYN3, SYNE1, SYNGR2, SYT1, TACC2, TAFA1, TAFA2, TAGLN2, TAMALIN, TANC1, TAOK3, TBC1D2B, TBC1D4, TBX15, TBX18, TBX2, TCF15, TCF7L1, TCN2, TCOF1, TEAD4, TECR, TEK, TENM2, TENM3, TENM4, TESC, TET2, TFPI, TFRC, TGFBR1, TGM2, TGOLN2, THOC2, THRB, THSD4, THSD7A, THSD7B, TIE1, TIMP1, TINAGL1, TJP1, TM4SF1, TM4SF18, TMCC3, TMED10, TMEFF2, TMEM123, TMEM132C, TMEM132D, TMEM178B, TMEM232, TMEM50B, TMEM51, TMEM87B, TMSB10, TMSB4X, TMTC1, TMTC2, TNFRSF21, TNR, TNS3, TNXB, TOM1L1, TOP1, TOX, TPM3, TPM4, TPST2, TPT1, TRAK1, TRHDE, TRIM56, TRIM9, TRIQK, TRIR, TRPC3, TRPC4, TSC22D1, TSC22D2, TSHZ2, TSPAN5, TTC28, TTN, TUBA1C, TXNIP, TXNRD1, UBA52, UBB, UBC, UBE2E2, UBE2H, UGGT2, UNC5C, UNC5D, UNC79, UPP1, USP13, USP54, USP6NL, USP9Y, UST, UTRN, UTY, VAMP5, VAT1, VCAN, VEGFA, VEZT, VIM, VMP1, VPS13D, VSIR, VSTM4, VWA1, VWF, WARS1, WASHC4, WDFY3, WDR41, WLS, WWC2, WWTR1, XKR4, XRN1, XYLT1, YBX1, YBX3, YES1, ZBTB20, ZBTB37, ZEB1, ZEB2, ZFHX3, ZFPM2, ZIC1, ZKSCAN1, ZNF207, ZNF331, ZNF366, ZNF385D, ZNF521, ZNF618, ZNF644, ZNF804B
